Paper: PMC12492252
Source: Rummagene, which extracts columns of genes from supplementary tables. Genes are given as human symbols even where the study used another organism, and not in the table's order.

Column: mmc2.xlsx-Table_S11-Unnamed_5
Genes (29): ADARB1, ADH6, APOE, APOM, BAG6, CLPTM1, DAGLA, EIF2B4, FADS1, FADS2, FGF21, FUT1, GCKR, GKAP1, HLA-B, HLA-DQB1, KDF1, MAP1A, MPHOSPH9, MSRA, MYRF, QNG1, RMI1, SNX17, TMEM258, TRIM39, TRIM39-RPP21, VWA7, ZNF513
